Paper: PMC11980698
Gene lists read by software from the paper's tables and supplementary files (Rummagene). Names were converted to human gene symbols, whatever the organism studied; row order is not kept.

Column: main.nxml-Table_1b-Gene
Genes (31): DNAJC19, GAMT, MTO1, ACAD9, FAH, HMGCS2, HADHB, ACADM, MICU1, SLC6A8, ITPA, GLS, ACO2, LONP1, PHKA2, TUFM, GYS2, EARS2, NDUFAF5, PCK1, ECHS1, CPS1, SSBP1, MTFMT, MT-ND1, SQOR, PPCDC, TTC19, LIPT1, MOCS2, HIBCH

Column: main.nxml-Table_3-Gene
Genes (30): ITPA, ACADM, CPS1, GYS2, MTO1, MOCS2, DNAJC19, GAMT, SQOR, TUFM, ACAD9, HIBCH, MT-ND1, GLS, HMGCS2, HADHB, NDUFAF5, MICU1, PHKA2, MTFMT, EARS2, PCK1, PPCDC, LIPT1, ACO2, SSBP1, LONP1, SLC6A8, ECHS1, TTC19
